Source: Rummagene, which extracts columns of genes from supplementary tables. Genes are given as human symbols even where the study used another organism, and not in the table's order.

Genes (14): GPR107 N4BP1 ZBTB42 PGPEP1 AP3S2 RTL10 NXF1 DYRK2 IRGQ PLEKHM3 KSR2 UBN2 TSPAN14 HOOK3
Column: BMRI2014-534821.nxml--Target_gene
Caption: Moreover, mRNAs that are targeted with more than one miRNA are listed in **Table 3**  Genes target that are regulated with more than one microRNA and are displayed in the networkACVR2B*AP3S2C22orf29C22orf46DYRK2GFRA1*GPR107HOOK3IRGQKSR2MTHFR*N4BP1NXF1PGPEP10.003034PLEKHM30.0163430.046599TSPAN140.01834UBN20.013163ZBTB42

Paper: PMC4033392
